Paper: PMC8796117
Gene lists read by software from the paper's tables and supplementary files (Rummagene). Names were converted to human gene symbols, whatever the organism studied; row order is not kept.

Column: Table_1.docx-0-gene1
Caption: mutation hotspots of acute leukemia (AL), myelodysplastic syndrome (MDS), and myeloproliferative neoplasms (MPNs) ( **Supplementary Table S1**)  A panel of 185 genes, which covered all the mutation hotspots of acute leukemia (AL), myelodysplastic syndrome (MDS), and myeloproliferative neoplasms (MPNs)  Click here for additional data file
Genes (20): BCL2, CBL, CEBPA, CSF3R, CUX1, EZH2, GNAS, KDM6B, KRAS, NOTCH2, NRAS, PAX5, PDGFRB, PTEN, RB1, RUNX1, SETD2, TET2, U2AF1, WT1

Column: Table_1.docx-0-gene2
Genes (16): ASXL1, ASXL2, BCL2, CSF3R, CUX1, DHX15, DNM2, EZH2, GATA2, GNAS, KIT, KMT2A, KMT2D, NRAS, U2AF1, WT1
